Paper: PMC1343560
Source: Rummagene, which extracts columns of genes from supplementary tables. Genes are given as human symbols even where the study used another organism, and not in the table's order.

Column: 1477-7827-3-74.nxml--Primer_Name
Caption: **1**  List of primersTLR1TLR2TLR3TLR4TLR5TLR6TLR7TLR8TLR9TLR10ER-AlphaER-BetaPR-APR-B
Genes (10): TLR9 TLR6 TLR8 TLR1 TLR3 TLR10 TLR7 TLR2 TLR4 TLR5
